Gene lists read by software from the paper's tables and supplementary files (Rummagene). Names were converted to human gene symbols, whatever the organism studied; row order is not kept.

Genes (2358): AATF, ABCA1, ABCA12, ABCA3, ABCE1, ABHD5, ABI1, ABL1, ACACA, ACADL, ACADM, ACAN, ACE, ACHE, ACKR3, ACLY, ACO1, ACTA1, ACTB, ACTC1, ACTG1, ACTL6B, ACTN4, ACTR3, ACVR1, ACVR1B, ACVR2A, ACVR2B, ACVRL1, ADA, ADAM10, ADAM12, ADAM17, ADAM19, ADAM22, ADAM28, ADAMTS1, ADAMTS9, ADAR, ADARB1, ADCY7, ADCY8, ADCYAP1, ADCYAP1R1, ADD1, ADK, ADM, ADNP, ADRA2B, ADRB1, ADRM1, AEBP1, AEBP2, AFF1, AFF4, AFG3L2, AGO2, AGPAT2, AGPS, AGRN, AGRP, AGXT, AHCTF1, AHI1, AHR, AIMP2, AKAP6, AKIRIN2, AKT1, ALAS1, ALDH1A2, ALDH1A3, ALDH5A1, ALG5, ALOX12B, ALPL, ALPP, ALX1, ALX4, AMBRA1, AMD1, AMN, ANAPC2, ANGPT1, ANGPT2, ANGPTL4, ANGPTL6, ANK1, ANK2, ANKRD11, ANKRD17, ANO1, ANP32B, ANXA7, AP1G1, AP1M1, AP2M1, AP3B1, AP3D1, APAF1, APC, APEX1, APH1A, APLNR, APLP2, APOB, APOH, APRT, AQP1, AQP11, AQP2, AQP5, ARF6, ARFGEF2, ARFRP1, ARHGAP1, ARHGAP35, ARHGAP5, ARID1A, ARID3A, ARID3B, ARID4B, ARID5B, ARL13B, ARL3, ARNT, ARNT2, ARPC3, ASAH1, ASCL1, ASCL2, ASF1A, ASH2L, ASL, ASPA, ASS1, ASXL2, ATAD5, ATE1, ATF4, ATG16L1, ATG5, ATG7, ATG9A, ATMIN, ATN1, ATOH1, ATOH8, ATOX1, ATP1A1, ATP1A2, ATP1A3, ATP1B2, ATP2A1, ATP2A2, ATP2B1, ATP2C1, ATP6V0C, ATP6V0D1, ATP7B, ATXN2, AURKA, AURKAIP1, AURKB, AVIL, AXIN1, AXIN2, AZIN1, B3GALNT1, B3GNT5, B4GALT1, B4GALT5, BACE1, BAG1, BAG3, BAG6, BARD1, BARHL2, BARX1, BASP1, BAZ1B, BBS1, BBS4, BCAR1, BCAT2, BCKDK, BCL10, BCL11A, BCL11B, BCL2, BCL2L1, BCL2L11, BCL6, BCLAF1, BDKRB2, BDNF, BECN1, BICC1, BIN1, BIRC5, BIRC6, BLM, BLMH, BMI1, BMP1, BMP10, BMP2, BMP4, BMP5, BMP7, BMP8B, BMPER, BMPR1A, BMPR2, BNC2, BPTF, BRAF, BRCA1, BRCA2, BRD1, BRD2, BRD4, BRK1, BSG, BSND, BTN3A3, BUB1, BUB1B, BUB3, BYSL, C1GALT1, C2CD3, CA4, CABIN1, CACNA1A, CACNA1B, CACNA1C, CACNA1S, CACNA2D2, CACNB1, CACNB2, CADPS, CALCR, CALCRL, CALD1, CALR, CAMLG, CANX, CAPN2, CAPN5, CAPN7, CAPNS1, CAPRIN1, CARD10, CARM1, CASP3, CASP8, CASP9, CASR, CBFA2T2, CBFB, CBL, CBS, CBX2, CBY1, CC2D1A, CCDC174, CCDC40, CCDC47, CCDC86, CCM2, CCNA2, CCNB1, CCNB2, CCND1, CCNF, CCNK, CCNT2, CCR10, CCT3, CD247, CDAN1, CDC20, CDC25A, CDC42, CDC45, CDC7, CDC73, CDCA8, CDH2, CDH5, CDK1, CDK11B, CDK2, CDK2AP1, CDK4, CDK5, CDK5RAP2, CDK8, CDKN1C, CDON, CDS2, CDSN, CDX2, CEBPA, CEBPB, CEBPG, CECR2, CELF1, CELF4, CELSR1, CELSR3, CENPA, CENPC, CENPE, CFC1, CFL1, CFLAR, CFTR, CHAF1A, CHAT, CHCHD3, CHD2, CHD7, CHD8, CHEK1, CHGA, CHKA, CHMP4B, CHMP5, CHORDC1, CHRD, CHRNA1, CHRNA3, CHRNA4, CHRNA7, CHRNG, CHST11, CHUK, CIAPIN1, CIMAP3, CIT, CITED2, CLCN3, CLCN7, CLDN1, CLDN5, CLDN7, CLEC1B, CLNS1A, CLPS, CNBP, CNGB1, CNOT3, CNPY3, CNTF, CNTFR, CNTN1, CNTNAP1, COL10A1, COL11A1, COL12A1, COL17A1, COL19A1, COL1A1, COL1A2, COL2A1, COL3A1, COL4A1, COL4A2, COL5A1, COL5A2, COL7A1, COLQ, COMMD1, COPS2, COPS3, COPS5, COPS6, COPS8, COQ7, COX15, COX17, CPB2, CPT1A, CPT1B, CPVL, CRADD, CRB1, CRB2, CREB1, CREB3L2, CREB5, CREBBP, CRIM1, CRIPT, CRIPTO, CRK, CRKL, CRLF1, CSE1L, CSF1, CSF1R, CSF2, CSK, CSNK1D, CSNK2A2, CSNK2B, CSRNP1, CSRP3, CSTB, CTBP1, CTBP2, CTCF, CTNNA1, CTNNA2, CTNNB1, CTNNBIP1, CTSL, CTTN, CUBN, CUL1, CUL3, CUL4A, CUL7, CUX1, CUX2, CXADR, CXCL12, CXCL14, CXCR4, CXXC1, CYCS, CYFIP1, CYLD, CYP11A1, CYP11B2, CYP17A1, CYP1A2, CYP21A2, CYP24A1, CYP26A1, CYP26B1, CYP51A1, CYP7A1, CYS1, DAAM1, DAB1, DAB2, DACH1, DACT1, DAD1, DAG1, DAND5, DAXX, DAZAP1, DBH, DBNL, DBT, DBX1, DCC, DCHS1, DCLRE1B, DCTN1, DDAH1, DDB1, DDC, DDX11, DDX17, DDX20, DDX5, DEAF1, DEFB1, DERL2, DGAT2, DGCR8, DGKD, DHCR24, DHCR7, DHX29, DHX58, DHX9, DICER1, DIO3, DKK1, DLD, DLGAP3, DLGAP5, DLK1, DLL1, DLL3, DLL4, DLX1, DLX2, DLX3, DLX5, DLX6, DMAP1, DMBT1, DMBX1, DMRT2, DMTF1, DNAH5, DNAJA3, DNAJB6, DNAJC17, DNAJC24, DNAJC6, DNASE2, DNM1, DNM1L, DNM2, DNMT1, DNMT3A, DNMT3B, DNMT3L, DOCK1, DOK7, DOT1L, DPAGT1, DPH1, DPH3, DPPA4, DRAP1, DRD1, DRGX, DSC3, DSCAM, DSCAML1, DSG2, DSG3, DSG4, DSP, DST, DTL, DUSP6, DVL2, DVL3, DYNC1H1, DYNC2H1, DYNC2LI1, DYNLL1, DYRK1A, E2F3, E2F4, E4F1, EBF2, EBF3, ECE1, ECEL1, ECSIT, ECT2, EDAR, EDARADD, EDN1, EDN3, EDNRA, EDNRB, EEF1E1, EFEMP2, EFNA5, EFNB2, EGFL7, EGFR, EGLN1, EGR2, EGR3, EHD1, EHMT1, EHMT2, EIF2AK3, EIF2AK4, EIF2S1, EIF2S2, EIF4G2, EIF6, ELAVL1, ELF3, ELF5, ELK3, ELL, ELN, ELOVL4, EMX2, EN1, ENDOG, ENG, ENO1, ENPP2, EOMES, EP300, EP400, EPAS1, EPB41L5, EPC1, EPCAM, EPHA3, EPHB4, EPOR, ERBB2, ERBB3, ERBB4, ERC1, ERCC1, ERCC2, ERCC3, ERCC4, ERCC5, ERG, ERI1, ERN1, ERRFI1, ESPL1, ESRRB, ESRRG, ETF1, ETS1, ETS2, ETV2, ETV5, ETV6, EVC, EVX1, EVX2, EWSR1, EXOC4, EXOC6, EXT1, EXT2, EXTL3, EYA1, EYA4, EZH2, EZR, F10, F11R, F2, F2R, F2RL1, F3, F5, F7, FADD, FAF1, FANCA, FANCD2, FANCL, FASN, FAT1, FAT4, FBL, FBLN1, FBN1, FBXL20, FBXL5, FBXO11, FBXO45, FBXO5, FBXW7, FBXW8, FDFT1, FECH, FEN1, FERMT1, FERMT2, FERMT3, FES, FEV, FEZF1, FGF10, FGF18, FGF19, FGF3, FGF4, FGF8, FGF9, FGFR1, FGFR2, FGFR3, FGFRL1, FGG, FGL2, FH, FIGN, FKBP1A, FKBP4, FKBP8, FKRP, FKTN, FLCN, FLG, FLI1, FLII, FLNB, FLNC, FLRT2, FLRT3, FLT1, FLT4, FLVCR1, FMN1, FN1, FNDC3B, FNTB, FOLR1, FOS, FOSL1, FOSL2, FOXA1, FOXA2, FOXB1, FOXC1, FOXC2, FOXD1, FOXD3, FOXE1, FOXF1, FOXF2, FOXG1, FOXH1, FOXI1, FOXJ1, FOXL1, FOXL2, FOXM1, FOXN1, FOXN4, FOXO1, FOXP1, FOXP2, FOXP4, FOXQ1, FRAS1, FREM1, FREM2, FRS2, FSHR, FST, FSTL1, FTH1, FTO, FURIN, FUS, FUT8, FUZ, FXN, FXR1, FZD2, FZD5, FZD9, FZR1, G2E3, G3BP1, GABBR1, GABPA, GABPB1, GABRA1, GABRA2, GABRB3, GABRD, GABRG2, GAD1, GADD45GIP1, GALC, GALNT1, GAMT, GAP43, GAPDH, GAS1, GATA2, GATA3, GATA4, GATA6, GATAD2A, GBA1, GBE1, GBX2, GCGR, GCLC, GCM1, GCM2, GDF1, GDF11, GDF3, GDF6, GDNF, GEMIN2, GFI1B, GFRA1, GFUS, GGCX, GHR, GIGYF2, GINS1, GIT1, GJA1, GJA5, GJB2, GJB3, GJB5, GJD3, GLCE, GLG1, GLI2, GLI3, GLIS3, GLRA1, GLRB, GLRX3, GLS2, GLUL, GMNN, GNA13, GNAI2, GNAL, GNAO1, GNAQ, GNAS, GNB1, GNB5, GNE, GNL3, GNPNAT1, GPD2, GPHN, GPI, GPR4, GPRC5B, GPX4, GRB10, GRB2, GREM1, GRHL2, GRHL3, GRIA2, GRID2, GRIN1, GRIN2B, GSC, GSK3B, GSN, GSX1, GSX2, GTF2I, GTF2IRD1, GTF3C1, GUSB, GYS1, HADHA, HAND1, HAND2, HAP1, HAPLN1, HAS2, HBEGF, HBZ, HCN4, HDAC1, HDAC2, HDAC3, HDAC4, HDAC7, HECTD1, HEG1, HELLS, HELT, HEMK2, HERC2, HES1, HES7, HESX1, HEXIM1, HEY2, HGS, HHAT, HHEX, HHIP, HIC1, HIF1A, HINFP, HIP1, HIRA, HLX, HMBS, HMGB1, HMGCL, HMGCR, HMGN1, HMOX1, HMX1, HMX2, HMX3, HNF1A, HNF1B, HNF4A, HNRNPC, HNRNPU, HOPX, HOXA1, HOXA13, HOXA2, HOXA3, HOXA5, HOXB1, HOXB2, HOXB3, HOXB4, HOXC13, HOXC4, HOXC8, HOXD11, HOXD12, HOXD13, HOXD3, HP, HPGD, HS2ST1, HS3ST1, HS6ST1, HSD11B2, HSD17B12, HSD17B2, HSD17B4, HSD17B7, HSD3B7, HSF1, HSF2, HSP90AB1, HSP90B1, HSPA5, HSPD1, HSPG2, HTR2B, HTR4, HUS1, HYAL2, HYDIN, HYOU1, ICMT, ID2, ID4, IFT122, IFT172, IFT20, IFT52, IFT57, IFT80, IFT88, IGF1, IGF1R, IGF2, IGF2BP1, IGF2R, IHH, IKBKB, IKZF1, IKZF2, IL11RA, IL6ST, ILF2, ILF3, ILK, IMPA1, IMPDH2, INCENP, INHBA, INHBB, INPP4A, INPP5A, INPP5K, INPPL1, INS, INSM1, INSR, INTS1, INTS6, INTU, INVS, IPMK, IPO9, IPPK, IRF6, IRS1, ISL1, ISL2, ISLR2, ITGA3, ITGA4, ITGA5, ITGA6, ITGA7, ITGA8, ITGA9, ITGAV, ITGB1, ITGB1BP1, ITGB2, ITGB3, ITGB4, ITGB8, ITPA, ITPR1, ITSN1, IVNS1ABP, JADE1, JAG1, JAG2, JAK1, JAK2, JAM3, JARID2, JMJD6, JPH1, JPH2, JUN, JUP, KAT2A, KAT5, KAT6A, KAT6B, KAT7, KAT8, KCMF1, KCNA1, KCNA2, KCNH2, KCNJ1, KCNJ10, KCNJ2, KCNJ6, KCNK5, KCNN2, KCNQ2, KCNQ3, KDM1A, KDM2B, KDM5A, KDM6B, KDR, KEAP1, KHDRBS1, KIAA0586, KIDINS220, KIF11, KIF16B, KIF1A, KIF1B, KIF22, KIF26A, KIF26B, KIF2A, KIF3A, KIF3B, KIF5A, KIF5B, KIF7, KIFAP3, KISS1R, KIT, KITLG, KLF1, KLF2, KLF3, KLF4, KLF5, KLF6, KLF7, KMT2A, KMT2B, KMT2C, KMT2E, KPNB1, KRAS, KRIT1, KRT1, KRT10, KRT14, KRT19, KRT4, KRT5, KRT6A, KRT6B, KRT8, L3MBTL3, LAMA1, LAMA2, LAMA4, LAMA5, LAMB1, LAMB3, LAMC1, LAMC2, LAMTOR1, LAMTOR2, LATS1, LATS2, LBR, LBX1, LCMT1, LCP2, LDB2, LDB3, LDHA, LEF1, LEFTY1, LEFTY2, LEMD3, LFNG, LGI4, LGR4, LGR5, LHX1, LHX2, LHX3, LHX4, LHX5, LHX6, LHX8, LIAS, LIF, LIFR, LIG3, LIG4, LIMS1, LIN28A, LIN9, LIPI, LLGL1, LLGL2, LMAN1, LMF1, LMNB1, LMNB2, LMO2, LMO4, LMO7, LMTK2, LMX1A, LMX1B, LOX, LPAR1, LPCAT1, LPIN1, LPL, LPP, LRIG1, LRP1, LRP1B, LRP2, LRP4, LRP5, LRP6, LRPAP1, LRRK2, LSM4, LSR, LTBP1, LTBP3, LTBP4, LTN1, LUZP1, LY6E, M6PR, MAB21L2, MACF1, MAD1L1, MAD2L1, MADD, MAEA, MAF, MAFB, MAFG, MAGEL2, MAGI2, MAGOH, MAML1, MAN1A2, MAP1B, MAP2K1, MAP2K4, MAP2K5, MAP2K7, MAP3K11, MAP3K12, MAP3K3, MAP3K4, MAP3K7, MAP3K8, MAP4K2, MAP4K4, MAP6, MAPK1, MAPK14, MAPK6, MAPK7, MAPK8IP1, MAPK8IP3, MAPKAP1, MARCKS, MARCKSL1, MARK2, MARK3, MAX, MB, MBD3, MBD4, MBTD1, MBTPS1, MC2R, MCM10, MCM3, MCM3AP, MCM4, MCM6, MCM7, MCM9, MCOLN3, MCPH1, MDFI, MDH1, MDM2, MDM4, MECOM, MED1, MED21, MED24, MED31, MEF2A, MEF2C, MEFV, MEIS1, MEN1, MEOX2, MEP1B, MESP1, MESP2, MEST, MET, METAP2, MFN1, MFN2, MGRN1, MIB1, MITF, MIXL1, MKKS, MKS1, MLH1, MLLT1, MLLT3, MLPH, MLST8, MMP14, MN1, MNAT1, MNT, MNX1, MOCS1, MOGAT1, MOGAT2, MORC3, MORF4L1, MOSPD3, MPI, MRC1, MSGN1, MSI2, MST1R, MSX1, MTA2, MTAP, MTBP, MTERF3, MTERF4, MTF2, MTHFD1, MTHFD2, MTMR2, MTOR, MTR, MTTP, MUS81, MUSK, MYB, MYBL2, MYC, MYCBP2, MYCN, MYF5, MYF6, MYH10, MYH11, MYH6, MYH9, MYL1, MYL11, MYL2, MYL7, MYO18B, MYO1E, MYO5A, MYOCD, MYOG, MYT1, NACA, NALCN, NAMPT, NANOG, NAPSA, NASP, NBEA, NBN, NCAM1, NCAPG2, NCDN, NCF4, NCKAP1, NCOA2, NCOA3, NCOA6, NCOR1, NCOR2, NCSTN, NDEL1, NDN, NDRG3, NDST1, NDUFA13, NDUFV2, NEB, NEDD4, NEK1, NEK7, NELFB, NELL1, NEO1, NES, NEUROD1, NEUROD4, NEUROG1, NEUROG2, NEUROG3, NF1, NF2, NFASC, NFAT5, NFATC1, NFATC3, NFE2, NFE2L1, NFIA, NFIB, NFIX, NFKB1, NFKBIA, NFKBIZ, NFYA, NGF, NGFR, NHERF1, NIPBL, NKX2-1, NKX2-2, NKX2-3, NKX2-5, NKX3-2, NKX6-1, NLE1, NLK, NLRP3, NME1, NME2, NMT1, NOA1, NODAL, NOG, NOL3, NOS3, NOTCH1, NOTCH2, NOTO, NOVA1, NOVA2, NPAS3, NPEPPS, NPHP3, NPHS1, NPHS2, NPM1, NPPC, NPRL2, NPRL3, NR2C2, NR2F1, NR2F2, NR3C1, NR3C2, NR4A2, NR4A3, NR5A1, NR5A2, NR6A1, NRF1, NRG1, NRG2, NRP1, NRP2, NRXN2, NRXN3, NSD1, NSRP1, NTF3, NTN1, NTRK1, NTRK2, NTRK3, NUAK1, NUAK2, NUMA1, NUMB, NUP133, NUP155, NUP214, NUP50, NUP62, NUP98, NUSAP1, NXN, OAT, OCA2, ODF2, OLIG2, OLIG3, ONECUT1, OPA1, OSR2, OTP, OTX1, OTX2, OVOL1, OVOL2, OXCT1, OXSR1, P4HA1, PAFAH1B1, PAK2, PAK4, PALB2, PALLD, PAM, PARD3, PARG, PARP1, PARVA, PATZ1, PAX2, PAX3, PAX4, PAX5, PAX6, PAX7, PAX8, PAX9, PAXIP1, PBRM1, PBX1, PBX3, PCCA, PCDH10, PCID2, PCK1, PCNA, PCSK1, PCSK5, PCSK6, PCYT1A, PCYT2, PDCD10, PDCD2, PDE2A, PDE4D, PDGFA, PDGFB, PDGFC, PDGFRA, PDGFRB, PDIA3, PDLIM3, PDPK1, PDPN, PDS5A, PDS5B, PDX1, PEG10, PELO, PERP, PES1, PEX11B, PEX13, PEX14, PEX2, PEX5, PEX7, PFAS, PFDN2, PFKFB3, PFKM, PFN1, PGAP1, PGM3, PHACTR4, PHB1, PHB2, PHC1, PHF21A, PHF5A, PHGDH, PHIP, PHOX2A, PHOX2B, PIAS1, PIAS4, PIGU, PIK3C3, PIK3CA, PIK3CB, PIK3R1, PIKFYVE, PINX1, PIP4K2B, PIP5K1C, PITPNA, PITPNB, PITX1, PITX2, PKD1, PKD1L1, PKDCC, PKHD1, PKM, PKMYT1, PKNOX1, PKP2, PLA2G3, PLAGL1, PLAGL2, PLCB1, PLCB3, PLCB4, PLCG1, PLEC, PLEKHA1, PLK1, PLK2, PLK4, PLOD3, PLRG1, PLXNB2, PLXND1, PMM2, PMPCA, PMPCB, PNN, PNPLA6, PNPLA8, PNPT1, PODXL, POFUT1, POFUT2, POGLUT1, POLB, POLD1, POLE, POLG, POLL, POLR1B, POLR2A, POMC, POMGNT1, POMT1, POR, POSTN, POT1, POU2F1, POU2F2, POU3F1, POU3F2, POU3F3, POU4F1, POU5F1, PPARD, PPARG, PPARGC1A, PPARGC1B, PPHLN1, PPIA, PPM1B, PPM1D, PPM1F, PPM1G, PPM1K, PPME1, PPP1CB, PPP1R10, PPP1R12A, PPP1R13L, PPP1R14C, PPP1R15B, PPP1R3C, PPP1R8, PPP2CA, PPP2R1A, PPP2R5D, PPP3R1, PPP4C, PPY, PRDM1, PRDM16, PRICKLE1, PRKAB1, PRKACA, PRKAR1A, PRKCH, PRKCI, PRKD1, PRKD2, PRKDC, PRKG1, PRKRA, PRMT1, PRMT5, PRNP, PROC, PROCR, PROKR2, PROP1, PROS1, PROX1, PRPF19, PRPF3, PRPF31, PRRX1, PSAP, PSEN1, PSENEN, PSIP1, PSMC1, PSMC3, PSMC4, PSMD4, PSMD7, PSMG1, PTCH1, PTEN, PTF1A, PTGER4, PTGES3, PTGIR, PTGS1, PTGS2, PTH1R, PTHLH, PTK2, PTK7, PTPMT1, PTPN11, PTPN12, PTPN23, PTPN6, PTPN9, PTPRB, PTPRC, PTPRJ, PTPRS, PTRH2, PTS, PXMP2, PXN, PYGO2, QKI, RAB23, RABGEF1, RAC1, RACGAP1, RAD17, RAD21, RAD23B, RAD50, RAD51, RAD51B, RAD51C, RAD51D, RAD54L2, RAD9A, RAD9B, RAE1, RAF1, RAI1, RAMP2, RANBP2, RANBP9, RANGAP1, RAP1A, RAP1B, RAPGEF1, RAPGEF2, RAPSN, RARA, RASA1, RASA3, RASIP1, RASSF9, RAX, RB1, RB1CC1, RBBP6, RBBP8, RBL1, RBL2, RBM15, RBM19, RBM39, RBMS1, RBPJ, RBX1, RCE1, RDH10, REC8, RECK, RELA, RELB, RELN, REN, RERE, RESP18, REST, RET, REV1, REV3L, RFK, RFNG, RFX1, RFX3, RFX4, RFX6, RGMA, RGMB, RGS10, RGS14, RGS4, RHEB, RIC8A, RICTOR, RIF1, RIGI, RIMS1, RINT1, RIPK1, RIPK4, RIPPLY2, RIPPLY3, RLN1, RMI1, RNASEH1, RND3, RNF111, RNF2, RNF4, ROBO1, ROBO2, ROBO3, ROCK1, ROCK2, RORA, RPA1, RPGRIP1L, RPL27A, RPL29, RPL38, RPS19, RPS20, RPSA, RPTOR, RRN3, RSL24D1, RSPO2, RSPO3, RTEL1, RTL1, RTN4, RTTN, RUNX1, RUNX1T1, RUNX2, RUNX3, RXRA, RXRB, RYBP, RYK, RYR1, RYR2, S100A4, S100A8, S1PR1, S1PR2, S1PR4, SAA2, SAFB, SALL1, SALL3, SALL4, SATB1, SATB2, SAV1, SBDS, SBF1, SC5D, SCARB1, SCG5, SCHIP1, SCN1A, SCN1B, SCN2A, SCN3A, SCN4A, SCN5A, SCN8A, SCN9A, SCNN1A, SCNN1B, SCNN1G, SCO2, SCRIB, SCUBE1, SDHD, SEC24B, SEL1L, SEMA3A, SEMA3C, SEMA4C, SEMA5A, SENP1, SENP2, SERP1, SERPINA2, SERPINB5, SERPINC1, SERPIND1, SERPINH1, SETD2, SETD7, SETDB1, SF1, SF3A1, SF3B1, SFI1, SFN, SFTPB, SH2B1, SH2D3C, SH3D19, SH3PXD2B, SHB, SHC1, SHH, SHISA2, SHOC2, SHOX2, SHROOM3, SIL1, SIM1, SIM2, SIN3A, SIN3B, SIRT1, SIRT6, SIX1, SIX2, SIX3, SKI, SKIC2, SKIL, SLC11A2, SLC12A1, SLC12A2, SLC12A5, SLC17A5, SLC17A6, SLC17A7, SLC18A2, SLC18A3, SLC19A1, SLC1A2, SLC20A1, SLC22A5, SLC23A2, SLC25A12, SLC25A19, SLC25A21, SLC25A26, SLC25A37, SLC26A3, SLC27A4, SLC2A1, SLC2A2, SLC2A3, SLC2A8, SLC2A9, SLC30A1, SLC30A4, SLC31A1, SLC32A1, SLC34A1, SLC34A2, SLC35A1, SLC35C1, SLC35D1, SLC39A4, SLC3A2, SLC40A1, SLC4A1, SLC4A2, SLC4A4, SLC5A3, SLC5A7, SLC6A11, SLC6A4, SLC6A5, SLC6A9, SLC7A1, SLC7A10, SLC7A7, SLC8A1, SLC9A1, SLCO2A1, SLIT2, SLITRK1, SLX4, SMAD1, SMAD2, SMAD4, SMAD5, SMAD6, SMAD7, SMARCA4, SMARCA5, SMARCAD1, SMARCB1, SMARCC1, SMCHD1, SMN1, SMOC1, SMOX, SMPD3, SMTN, SMYD1, SNAI1, SNAI2, SNAP23, SNAP25, SNAPIN, SNRNP200, SNRPN, SNX13, SNX27, SOCS1, SOCS3, SOCS7, SOS1, SOSTDC1, SOX10, SOX11, SOX17, SOX18, SOX2, SOX4, SOX5, SOX6, SOX9, SP1, SP2, SP3, SP4, SP7, SP8, SPDEF, SPEF2, SPEG, SPEN, SPI1, SPIC, SPINK1, SPINK5, SPINT1, SPINT2, SPNS1, SPOP, SPRY1, SPRY2, SPRY4, SPTA1, SPTB, SPTBN1, SPTLC1, SPTLC2, SRC, SRD5A3, SREBF1, SREBF2, SRF, SRRT, SRSF1, SRSF10, SRSF2, SRSF3, SS18, SSB, SSBP2, SSBP3, SSR1, SSR3, SSRP1, ST14, STAMBP, STAR, STAT1, STAT3, STAT5A, STAT5B, STIL, STIM1, STK11, STK36, STRAP, STRBP, STUB1, STX1A, STX4, STXBP1, STXBP3, STXBP5, SUDS3, SUFU, SULF2, SUMF1, SUMO1, SUPT20H, SUPV3L1, SURF1, SUZ12, SV2A, SYK, SYNE1, SYNGAP1, SYNJ1, SYT1, SYT2, SYT5, SYVN1, SZT2, TAB1, TAB2, TACC3, TACR1, TAF10, TAF4, TAF6, TAF8, TAL1, TAL2, TANC2, TAPT1, TARBP2, TARDBP, TASP1, TAX1BP1, TBK1, TBP, TBR1, TBX1, TBX10, TBX15, TBX18, TBX2, TBX20, TBX3, TBX4, TBX5, TBX6, TCEA1, TCF12, TCF15, TCF21, TCF7L1, TCF7L2, TCIRG1, TCOF1, TCTN1, TDG, TEAD1, TEAD2, TEAD4, TEK, TELO2, TENM4, TERF1, TERF2, TERF2IP, TET2, TF, TFAM, TFAP2A, TFAP2B, TFAP2C, TFAP4, TFB1M, TFCP2L1, TFDP1, TFEB, TFPI, TFRC, TGFB1, TGFB2, TGFB3, TGFBR1, TGFBR2, TGFBR3, TGIF1, TGM1, TH, THAP11, THBD, THBS1, THOC1, THOC5, THRA, TIA1, TIAL1, TIE1, TIMELESS, TIMM23, TINAGL1, TINF2, TIPARP, TJP2, TK1, TK2, TKT, TLE3, TLL1, TLN1, TLX2, TLX3, TMED10, TMED2, TMEM100, TMEM38B, TMEM67, TMOD1, TMPRSS6, TNFAIP3, TNFRSF11B, TNIP1, TNKS2, TNNI3, TNNT2, TNS3, TOP1, TOP2B, TOP3A, TOPBP1, TOR1A, TOR1AIP1, TP53, TP53BP2, TP63, TP73, TPI1, TPM1, TPM3, TPP1, TPT1, TRA2B, TRAF2, TRAF3, TRAF4, TRAF6, TRAIP, TRIM28, TRIM33, TRIM71, TRIO, TRIOBP, TRIP11, TRIP13, TRPM6, TRPM7, TRPS1, TRRAP, TSC1, TSC2, TSG101, TSHR, TSHZ1, TSHZ2, TSHZ3, TSPO, TTBK2, TTC7A, TTC8, TTL, TTN, TTYH1, TUBB3, TUBG1, TULP3, TWIST1, TWIST2, TWSG1, TXN, TXN2, TXNRD1, TXNRD2, TYR, TYRP1, UBA2, UBA3, UBA5, UBA6, UBC, UBE2I, UBE2L3, UBE2N, UBE3A, UBE4B, UBP1, UBR2, UBR3, UBR4, UBR5, UCHL5, UGCG, UGDH, UHRF1, UNC13A, UNC45B, UNC5B, UNC5C, UNC79, UNCX, UPF1, UPF2, UPK2, UROD, UROS, USE1, USF2, USP1, USP21, USP5, USP7, USP8, VAC14, VAMP1, VAMP2, VAMP8, VANGL2, VAV1, VAX1, VCAM1, VCAN, VCL, VCP, VDAC1, VEGFA, VEGFC, VEZF1, VEZT, VGF, VHL, VIPR1, VPS13D, VPS26A, VPS53, VPS54, VSX2, WASF1, WASF2, WASL, WDR1, WDR19, WDR36, WDR55, WDR77, WDR83, WDTC1, WEE1, WFS1, WLS, WNK1, WNT1, WNT11, WNT2, WNT3, WNT3A, WNT4, WNT5A, WNT7B, WNT9A, WNT9B, WRN, WT1, WTAP, WWOX, WWTR1, XAB2, XBP1, XDH, XIRP2, XPA, XRCC1, XRCC2, XRCC4, XRCC5, YAP1, YBX1, YWHAE, YWHAQ, YY1, ZBTB17, ZBTB18, ZBTB20, ZBTB7A, ZEB1, ZEB2, ZFAND5, ZFAT, ZFP36L1, ZFP36L2, ZFP42, ZFP57, ZFPM1, ZFPM2, ZFR, ZIC1, ZIC2, ZIC4, ZIC5, ZMIZ1, ZMPSTE24, ZNF148, ZNF24, ZNF274, ZNF335, ZNF385A, ZNF423, ZNF830, ZPR1
Column: 41467_2020_20087_MOESM11_ESM.xlsx-Supplementary_Data_8B-MGI_essential
Caption: S-LDSC. We determined that the non-coding annotations retained the bulk of the overall signals (**8**)  Supplementary Dataset 8

Genes (125): AAGAB, ALX4, ANKRD11, APC, ARID1B, AUTS2, BAG3, BMPR1A, BMPR2, BRCA2, CHD2, CHD7, CHRNA7, COL1A1, COL2A1, CREBBP, DYRK1A, EDNRB, EFTUD2, EHMT1, ELN, EP300, EXT1, EXT2, EYA1, EYA4, FBN1, FGF10, FGFR1, FOXC1, FOXC2, FOXG1, FOXL2, FOXP1, FZD4, GATA3, GATA6, GDF5, GLI2, GLI3, GLMN, GRIN2B, HNF1B, HOXD13, IGF1R, IRF6, JAG1, KANSL1, KCNQ1, KCNQ2, KIF11, KMT2D, LEMD3, LHX4, LMX1B, MBD5, MEF2C, MITF, MNX1, MSX1, MSX2, MYCN, NF1, NF2, NIPBL, NKX2-5, NOG, NR5A1, NRXN1, NSD1, OTX2, PAFAH1B1, PAX2, PAX3, PAX6, PAX9, PITX2, PKD1, PKD2, PMP22, PRRT2, PTCH1, PTEN, PTPN11, RAI1, RB1, RET, RPS19, RPS24, RPS26, RUNX1, RUNX2, SALL1, SALL4, SATB2, SCN1A, SCN2A, SETD5, SF3B4, SHANK3, SHH, SIX3, SMAD3, SMAD4, SMARCB1, SOX10, SOX2, SOX9, SPRED1, STXBP1, SYNGAP1, TBX3, TBX5, TCF4, TCOF1, TGIF1, TP53, TRPS1, TSC1, TSC2, TWIST1, VHL, WT1, ZEB2, ZIC2
Column: 41467_2020_20087_MOESM11_ESM.xlsx-Supplementary_Data_8B-Haploinsufficient
Caption: S-LDSC. We determined that the non-coding annotations retained the bulk of the overall signals (**8**)  Supplementary Dataset 8

Genes (329): AAK1, ABL1, ABL2, ACVR1, ADCK1, ADCK2, ADCK5, AKT1, AKT2, AKT3, ALK, ALPK1, ALPK2, ALPK3, AMHR2, ANKK1, ATM, AURKA, AURKB, AURKC, AXL, BLK, BMP2K, BMPR2, BRAF, BRSK1, BRSK2, BUB1, BUB1B, CAMKV, CDC42BPA, CDC42BPB, CDC7, CDK1, CDK10, CDK12, CDK13, CDK14, CDK15, CDK17, CDK18, CDK19, CDK2, CDK20, CDK3, CDK4, CDK5, CDK6, CDK7, CDK8, CDK9, CDKL1, CDKL2, CDKL3, CDKL4, CHEK1, CHEK2, CHUK, CLK1, CLK2, CLK3, CLK4, COQ8A, COQ8B, CSF1R, CSK, DAPK1, DAPK2, DAPK3, DCLK1, DCLK2, DCLK3, DDR1, DDR2, DMPK, DYRK2, DYRK3, DYRK4, EGFR, EPHA1, EPHA2, EPHA3, EPHA4, EPHA5, EPHA6, EPHA7, EPHA8, EPHB1, EPHB2, EPHB3, EPHB4, EPHB6, ERBB2, ERBB3, ERBB4, ERN1, ERN2, FASTK, FER, FES, FGFR1, FGFR2, FGFR3, FGFR4, FGR, FLT3, FRK, FYN, GAK, GRK1, GRK4, GRK5, GRK6, GRK7, GSK3A, GSK3B, GUCY2C, HCK, HIPK1, HIPK2, HIPK3, HIPK4, HUNK, IGF1R, IKBKB, IKBKE, ILK, INSR, INSRR, IRAK2, IRAK3, IRAK4, ITGAL, ITK, JAK1, JAK2, JAK3, KALRN, KIT, KSR1, KSR2, LATS1, LATS2, LCK, LIMK1, LIMK2, LMTK1, LMTK2, LMTK3, LRRK1, LRRK2, LTK, LYN, MAK, MAPK1, MAPK3, MARK1, MARK2, MARK3, MARK4, MAST1, MAST2, MAST3, MAST4, MATK, MELK, MERTK, MET, MINK1, MKNK1, MKNK2, MLKL, MOK, MOS, MTOR, MUSK, MYLK, MYLK2, MYLK3, MYLK4, MYO3A, MYO3B, NEK1, NEK10, NEK11, NEK2, NEK3, NEK4, NEK5, NEK6, NEK7, NEK8, NEK9, NIM1K, NLK, NRBP1, NRBP2, NTRK1, NTRK2, NTRK3, NUAK1, NUAK2, OBSCN, OXSR1, PAK2, PAK4, PAN3, PASK, PBK, PDK2, PDK4, PDPK1, PEAK1, PHKG1, PHKG2, PIM1, PIM3, PINK1, PKDCC, PKN1, PKN2, PKN3, PLK1, PLK2, PLK3, PLK4, PLK5, PRKDC, PTK2, PTK2B, PTK6, PTK7, PXK, RET, RIOK1, RIOK2, RIOK3, RIPK1, RIPK2, RIPK3, RIPK4, RNASE3, ROCK1, ROCK2, RORA, ROS1, RYK, SBK1, SBK2, SBK3, SCYL1, SCYL2, SCYL3, SERPINA2, SGK1, SGK2, SGK3, SIK1, SIK2, SIK3, SLC12A7, SLK, SMG1, SNRK, SPEG, SRC, SRMS, SRPK1, SRPK2, STK10, STK11, STK16, STK24, STK25, STK31, STK33, STK35, STK36, STK38, STK39, STK4, STK40, STYK1, TAOK1, TAOK2, TAOK3, TBCK, TBK1, TEC, TEK, TESK1, TESK2, TEX14, TIE1, TLK1, TLK2, TNIK, TNK1, TNK2, TRIB1, TRIB2, TRIB3, TRIO, TRPM6, TRPM7, TSSK2, TSSK3, TSSK4, TSSK6, TTBK1, TTBK2, TTK, TXK, TYK2, TYRO3, UHMK1, ULK1, ULK2, ULK3, ULK4, VRK1, VRK2, VRK3, WEE1, WEE2, WNK1, WNK2, WNK4, ZAP70
Column: 41467_2020_20087_MOESM11_ESM.xlsx-Supplementary_Data_8B-Kinase_Uniprot
Caption: S-LDSC. We determined that the non-coding annotations retained the bulk of the overall signals (**8**)  Supplementary Dataset 8

Genes (320): A2M, ABCA10, ABCA8, ABCC11, ABCC12, ABHD12B, ABHD14B, ACSBG2, ACSM2A, ACSM2B, ACSM3, ADAM2, ADPRHL1, AHNAK2, AKAP3, ALDH1B1, ANKRD30A, ANKRD35, ANO5, AP1G2, APIP, APOBEC3A, APOBEC3B, ASB15, ASPSCR1, ATP10B, ATP11A, ATP12A, ATP2C2, BPHL, BPIFA3, BTN3A3, BTNL2, BTNL8, BTNL9, C10orf53, C4orf46, C4orf50, C6, CABYR, CAPN9, CARD6, CCDC121, CCDC13, CCDC60, CCDC66, CD180, CD36, CD96, CDH19, CDK11A, CDKL2, CELA1, CEP15, CEP72, CES1, CES5A, CFHR1, CFHR2, CFHR3, CHD1L, CHIT1, CHPF2, CIROZ, CLCN1, CLYBL, CNKSR1, COL16A1, COL6A2, COL6A5, CPXM2, CROT, CRYGN, CRYZ, CSH1, CTSE, CYP2A6, CYP2C8, CYP2D6, CYP2F1, CYP3A5, CYP4B1, DCDC2B, DCHS2, DDX60, DEFB126, DHDH, DMBT1, DNAH7, DQX1, DUOX2, ECT2L, EFCAB13, EFCAB3, EFCAB5, EFCAB6, ENOSF1, ENPEP, EPPK1, EPX, ERAP1, ERV3-1, EXO5, FAM151A, FAM187B, FAM81B, FCGBP, FCGR2A, FCN3, FLG, FLG2, FMO2, FRG2B, FUT2, FUT6, GADL1, GBGT1, GBP3, GBP4, GCFC2, GH2, GJB4, GLB1L2, GMPR, GOLGA8S, GP6, GPATCH2L, GRIN3B, GRK7, GYPB, HELB, HK3, HLA-B, HLA-DPA1, HPSE, HRG, HRNR, IDI2, IFIH1, IFNK, IL17RC, IQCH, ITIH1, KIAA0753, KIAA1586, KIR3DL1, KLK14, KLK3, KRT4, KRT77, KRT83, LMF2, LMO7, LPA, LRRC39, LRTM1, MANEA, MAP3K4, MAZ, MCF2L, MCOLN3, MGAM, MLANA, MMP10, MOGAT1, MOK, MOXD1, MS4A6A, MST1, MUC17, MUC6, MUTYH, MYBBP1A, MYH1, MYH13, MYH8, MYO1A, MYOC, MYOF, NAALAD2, NBPF14, NBPF15, NEIL1, NLRP13, NLRP9, NOP16, NUDT8, OARD1, OBSCN, OCEL1, OR8S1, PAPLN, PDE11A, PDIA2, PGPEP1L, PHRF1, PKD1L2, PKHD1L1, PLA2G2C, PLA2G4D, PLA2R1, PLEKHG7, PLIN4, PNLIPRP3, POLM, POTEH, PPEF2, PPL, PPP1R3A, PRAMEF2, PRB1, PRB2, PRB4, PSG1, PSG11, PSG4, PSG9, PTCHD3, PTGDR, PXDNL, PZP, RAI1, RERGL, RETSAT, RFPL1, RGPD4, RGS11, RHD, RNF32, ROPN1B, RP1L1, RPTN, RTKN2, RTP1, SAMD11, SEMG2, SERHL2, SERPINA10, SERPINA9, SERPINB3, SFI1, SIGLEC1, SLC17A9, SLC22A10, SLC22A14, SLC22A25, SLC5A4, SLC67A2, SLCO1B1, SLFN13, SPATA31A6, SPATA4, SPATC1, SPNS3, SULT1A2, SULT1C4, SYNM, SYTL2, TAF6, TCF3, TCHHL1, TEKT3, TGM4, THBS4, THEM5, TIGD6, TLR10, TLR5, TMC2, TMEM82, TMIE, TMPRSS7, TNN, TRIM22, TRIM45, TRIM48, TRIM59, TRMT10B, TRMT2A, TTC38, TTN, UGT2B10, UGT2B17, UGT2B28, UMODL1, UNC93A, UPB1, UPK3A, UPP2, USP45, USP6, VILL, VWA3B, VWA7, WDR27, WDR90, XIRP1, XRRA1, ZAN, ZNF223, ZNF257, ZNF30, ZNF343, ZNF396, ZNF417, ZNF486, ZNF528, ZNF544, ZNF587, ZNF599, ZNF611, ZNF790, ZNF83, ZNF831, ZNF844, ZNF846, ZNF860, ZNF878, ZNF92, ZRANB3
Column: 41467_2020_20087_MOESM11_ESM.xlsx-Supplementary_Data_8B-LoF_twohits
Caption: S-LDSC. We determined that the non-coding annotations retained the bulk of the overall signals (**8**)  Supplementary Dataset 8

Genes (622): ABCC9, ACTA2, ACTB, ACTC1, ACTG1, ACTN2, ACTN4, ACVR2B, ACVRL1, ADAR, AFG3L2, AIP, AK1, AKAP9, AKT2, AMPD1, ANG, ANK2, ANKH, APC, APOA2, APOA5, APOB, APP, ATL1, ATP1A2, ATP2A2, ATP2C1, ATXN1, ATXN10, ATXN2, ATXN3, ATXN7, AXIN2, BAG3, BCO1, BEST1, BFSP2, BLK, BMP4, BMPR1A, BMPR1B, BMPR2, BRCA1, BRIP1, C1QA, C1QTNF5, C3, C8A, C8B, CA12, CA4, CACNA1A, CACNA1S, CACNB2, CASP10, CAT, CBL, CCDC50, CCM2, CD2AP, CDC73, CDH1, CDH15, CDHR1, CDK4, CDKN1B, CDKN1C, CDKN2A, CDSN, CEL, CETP, CFD, CHD7, CHEK2, CHMP2B, CHMP4B, CHN1, CHRNA2, CHRNA4, CHRNB2, CHST3, CIITA, CISD2, CLCN2, CLEC7A, CNBP, COCH, COL10A1, COL11A1, COL1A1, COL1A2, COL2A1, COL3A1, COL4A1, COL5A1, COL5A2, COL6A1, COL6A2, COL6A3, COL8A2, COL9A1, COL9A2, COMP, CPOX, CRIPTO, CRX, CRYAA, CRYAB, CRYBA1, CRYBA4, CRYBB1, CRYBB2, CRYGC, CRYGD, CRYGS, CRYM, CSF3R, CSPG4, CSRP3, CST3, CXCR4, CYCS, CYLD, DCN, DCTN1, DGCR2, DIAPH1, DMPK, DNM1L, DNM2, DRD2, DRD5, DSG1, DSG2, DSPP, DTNA, DTNBP1, DUSP8, ECE1, EFEMP1, EGLN1, EHMT1, ELN, ELOVL4, EMX2, ENG, ENTPD3, EP300, EPAS1, EPB41, EPHA2, EPOR, ESR1, EXT1, EXT2, EYA1, EYA4, F2, FAS, FBF1, FBLN1, FBN2, FGA, FGF10, FGF14, FGF8, FGF9, FGFR1, FGFR2, FGFR3, FGG, FIGLA, FLCN, FLG, FLNC, FN1, FOXC1, FOXC2, FOXG1, FOXL2, FOXP1, FOXP2, FSCN2, FTH1, FTL, FXYD2, GABRG2, GATA3, GATA4, GBGT1, GCM2, GDF3, GDF6, GDNF, GFAP, GFI1, GJA3, GJA5, GJA8, GJB4, GLI3, GLMN, GLUD1, GNAS, GNAT1, GP1BA, GPD1L, GPI, GRHL2, GRN, GSN, GUCA1A, GUCA1B, HBA1, HBA2, HBD, HCN4, HCRT, HDAC4, HMBS, HNF1B, HNF4A, HOXA11, HOXA13, HOXD10, HOXD13, HRAS, HSF4, HSPB3, HSPB8, HTRA2, HTT, IDH2, IMPDH1, INF2, INS, IRF6, ITGA2, ITM2B, ITPR1, JAG1, JAK2, JPH3, KBTBD13, KCNA1, KCNA5, KCNC3, KCNE1, KCNE2, KCNH2, KCNJ13, KCNJ2, KCNJ5, KCNMA1, KCNQ1, KCNQ2, KCNQ3, KCNQ4, KDR, KIF1B, KIF21A, KIF5A, KIRREL3, KISS1R, KIT, KLF1, KLF11, KLHL7, KRIT1, KRT10, KRT12, KRT13, KRT14, KRT16, KRT17, KRT2, KRT3, KRT4, KRT5, KRT6A, KRT74, KRT83, KRT9, LBR, LDB3, LEFTY2, LEMD3, LHB, LHX4, LIPC, LITAF, LMBR1, LMNB1, LMNB2, LMX1B, LRRK2, LYZ, MAF, MAP2K1, MAP2K2, MAP4K2, MAPT, MASTL, MATN3, MATR3, MBD5, MC4R, MED13L, MEF2C, MEN1, MET, MIP, MITF, MLH1, MMP13, MNX1, MSH2, MSH6, MSTN, MSX1, MSX2, MYBPC3, MYCN, MYF6, MYH11, MYH14, MYH2, MYH3, MYH6, MYH7, MYH8, MYH9, MYL2, MYL3, MYLK3, MYO1A, MYO6, MYOC, MYOT, NEFL, NELFE, NEUROD1, NEXN, NF1, NF2, NFKBIA, NHERF1, NIPA1, NIPBL, NKX2-1, NKX2-5, NLRP12, NLRP3, NOBOX, NOG, NOTCH1, NOTCH3, NPPA, NR0B2, NR2E1, NR3C1, NR3C2, NR5A1, NRAS, NRG1, NRL, NSD1, NSMF, NTF4, NTRK2, OPA1, OPTN, OSBPL1A, OSMR, OTX2, PAFAH1B1, PAX2, PAX4, PAX6, PAX9, PCSK9, PDCD10, PDE11A, PDE8B, PER2, PHOX2B, PIKFYVE, PITPNM3, PITX1, PITX2, PKD1, PKD2, PKD2L1, PKP2, PLA2G7, PLEKHG4, PLN, PMS1, PMS2, PNKD, POLG2, POLR1D, POU4F3, PPARG, PPOX, PPP2R2B, PRKAG2, PRKCG, PRKCSH, PRKD2, PRNP, PROK2, PROS1, PRPF3, PRPF31, PRPF8, PRSS1, PSEN2, PSTPIP1, PTCH1, PTEN, PTGIS, PTHLH, PTPN11, RAB7A, RAC2, RAD51C, RAF1, RAI1, RASA1, RAX2, RB1, RBM20, RBP4, REEP1, RET, RFX5, RFXANK, RFXAP, RGR, RGS2, RHO, RIMS1, RNASEL, RNF135, ROBO2, ROR2, RP1L1, RP9, RPL11, RPL35A, RPL5, RPS10, RPS17, RPS19, RPS24, RPS26, RPS7, RRM2B, RUNX2, RYR2, SACK1H, SALL1, SALL4, SART3, SATB2, SCN1A, SCN1B, SCN2A, SCN3B, SCN4A, SCN4B, SCN5A, SCN8A, SCNN1B, SCNN1G, SDHAF2, SDHC, SDHD, SEC63, SELP, SEMA3E, SERPINC1, SERPIND1, SERPING1, SERPINI1, SFTPA2, SFTPC, SGCE, SH2B3, SH3BP2, SHANK3, SHH, SHOC2, SIX1, SIX3, SIX5, SLC16A1, SLC16A12, SLC17A8, SLC1A3, SLC25A4, SLC34A1, SLC40A1, SLC4A1, SLC6A2, SLC6A20, SLC6A3, SLITRK1, SMAD4, SMAD9, SMARCA4, SMARCAD1, SMARCB1, SMC3, SNCA, SNCB, SNRNP200, SNTA1, SOD1, SOS1, SOX10, SOX17, SOX2, SOX9, SPAST, SPATA16, SPRED1, SPTAN1, SPTB, SPTBN2, SPTLC2, SQSTM1, SRSF11, SRSF5, STAT3, STK11, STX16, STXBP1, SYNE2, SYNGAP1, TAB2, TAC3, TACR3, TARDBP, TBC1D8, TBP, TBX1, TBX20, TBX3, TBX4, TBX5, TBXA2R, TCF4, TDO2, TEC, TEK, TERT, TFAP2A, TFAP2B, TFPI2, TGFB3, TGFBI, TGFBR1, TGFBR2, TGIF1, THAP1, THPO, TIMP3, TINF2, TK2, TMEM43, TMPO, TNFRSF1A, TNNI3, TNNT2, TNNT3, TOR1A, TP53, TP63, TPI1, TPM1, TPM2, TRPC6, TRPM4, TRPS1, TRPV4, TSC2, TTBK2, TTN, TTR, TUBA1A, TUBB1, TUBB2B, TUBB3, TWIST1, TXNRD2, TYMS, UBE3A, UBIAD1, UMOD, UNC119, UPK3A, UROD, VANGL1, VAPB, VCAN, VCL, VCP, VHL, VIM, VWF, WDR36, WNK4, WNT4, ZEB1, ZEB2, ZFPM2, ZFYVE27, ZIC2, ZNF750
Column: 41467_2020_20087_MOESM11_ESM.xlsx-Supplementary_Data_8B-OMIM_autosomaldominant
Caption: S-LDSC. We determined that the non-coding annotations retained the bulk of the overall signals (**8**)  Supplementary Dataset 8

Paper: PMC7721881 (part 1 of 81)
